Paper: PMC4655381
Gene lists read by software from the paper's tables and supplementary files (Rummagene). Names were converted to human gene symbols, whatever the organism studied; row order is not kept.

Column: CEJI-40-25874.nxml--Gene
Caption: min, followed by 50 denaturation cycles at 95°C for 15 s, appropriate annealing temperature (**Table 1**)  Primer sequences and optimized annealing temperatures used in the real-time PCR reactionTLR2NOD1TRAF6HMGB1HSP70GAPDH
Genes (6): HMGB1, TLR2, HSPA1A, GAPDH, NOD1, TRAF6
